Paper: PMC3155635
Gene lists read by software from the paper's tables and supplementary files (Rummagene). Names were converted to human gene symbols, whatever the organism studied; row order is not kept.

Column: v1.xml-Table_4-Gene_symbol
Genes (6): AURKA CCL18 CDKN2A FOXA1 NXF1 RERG
